Gene lists read by software from the paper's tables and supplementary files (Rummagene). Names were converted to human gene symbols, whatever the organism studied; row order is not kept.

Genes (10): ASF1A, ASF1B, GINS1, MCM2, MCM3, MCM7, NCAPH, ORC4, TLK1, TOP1
Column: Table2.DOCX-0-MCC; Table2.DOCX-0-EPC

Genes (10): ASF1B, CEP76, EPB41L4A, GINS1, MCM2, MCM3, MCM7, NCAPH, RAD9A, SMPD2
Column: Table2.DOCX-0-DMNC

Genes (10): AMN1, ASF1A, GINS1, MCM2, MCM7, ORC4, PSMF1, RBM39, TLK1, TOP1
Column: Table2.DOCX-0-Betweenness

Genes (10): ASF1A, ASF1B, GINS1, MCM2, MCM7, ORC4, PSMF1, RBM39, TLK1, TOP1
Column: Table2.DOCX-0-Stress

Genes (10): CYP4A11, CYP7A1, HGFAC, HPR, NR1I3, PON1, SERPINA4, SLC22A7, SLC51A, SPP2
Column: Table3.DOCX-0-MCC

Genes (10): APOF, CYP4A11, CYP7A1, HGFAC, HPR, MASP2, PON1, SERPINA4, SLC22A7, SPP2
Column: Table3.DOCX-0-Radiality

Genes (10): APOF, CYP4A11, CYP7A1, HPR, NR1I3, PON1, SERPINA4, SLC22A7, SLC51A, SPP2
Column: Table3.DOCX-0-Degree

Genes (10): AKR1D1, CYP4A11, CYP7A1, HPR, NR1I3, PON1, SERPINA4, SLC22A1, SLC22A7, SLC51A
Column: Table3.DOCX-0-EPC

Genes (10): AKR1D1, CYP4A11, CYP4F3, CYP7A1, NR1I3, PON1, SERPINA4, SLC22A1, SLC22A7, SLC51A
Column: Table3.DOCX-0-Closeness

Paper: PMC10853388
